Paper: PMC11964151
Source: Rummagene, which extracts columns of genes from supplementary tables. Genes are given as human symbols even where the study used another organism, and not in the table's order.

Column: v1.xml-Table_4-Target
Genes (6): ASCL1, DCX, DLG4, REST, SYP, TBP
